Paper: PMC10886489
Gene lists read by software from the paper's tables and supplementary files (Rummagene). Names were converted to human gene symbols, whatever the organism studied; row order is not kept.

Column: biomolecules-14-00145.nxml-Table_3-Gene
Genes (7): CDKN2A, MDM2, MYC, PTEN, RUNX2, SOX5, WWOX
